Paper: PMC9731722
Source: Rummagene, which extracts columns of genes from supplementary tables. Genes are given as human symbols even where the study used another organism, and not in the table's order.

Column: ADVS-9-2203368-s005.xlsx-Sheet1-TF; ADVS-9-2203368-s007.xlsx-Sheet1-TF
Caption: in islets. However, multiple transcription factors with significantly altered activity profiles were identified (Table **S5**)  Supplemental Table 5  Click here for additional data file
Genes (372): POU2F1, FOSL1, HOXD10, SIX4, PAX4, BARHL1, TBX5, CBFB, HNF4A, JDP2, ETV7, BRCA1, POU1F1, HNF4G, TFAP2C, NKX6-2, IKZF1, GCM2, GFI1, TBXT, HBP1, GLI2, HIF1A, BARX1, TBX2, ZBTB18, SMAD2, NFKB1, ZKSCAN1, GLI3, ZNF524, SRY, FOXQ1, ZNF282, RELB, ETV6, ZBTB3, TCF21, CENPB, ZNF333, HOXA1, HOXB13, SRF, HOXC11, MZF1, FLI1, NHLH1, CDX1, NR1H2, POU6F1, RORC, ERG, PITX3, HOXB7, ZIC1, MYBL2, TFAP2E, HDX, TFAP2B, MLXIPL, NKX1-1, ZNF148, RARB, MYBL1, HOXB5, FOXA1, CEBPG, PAX8, FOXC1, ZNF784, ATF6, ZNF423, HMX3, EMX1, PPARA, HMBOX1, GZF1, HMGA2, HSFY2, HOXA6, MEIS2, DLX5, HINFP, GRHL1, ZFX, SPDEF, VENTX, PDX1, PRDM1, ARNT, LEF1, IRX2, HSF4, ZNF263, MAFA, HOXD9, VDR, PAX3, NKX3-1, SOX11, MECP2, GATA2, KLF1, ONECUT1, RELA, CXXC1, BATF3, NR1D1, TCF7L2, NR4A1, RARG, TGIF1, NKX2-8, HIVEP1, ATF7, NR2F2, ZNF384, ZBTB4, HOXC8, NFKB2, SP100, HOXA13, HMX2, SOX9, IRF7, GLIS1, HOXB8, TBX19, TEAD4, HOXA4, BACH2, SP1, CLOCK, E2F6, HSF2, PBX1, NFIA, CEBPA, ZNF8, GTF2I, SPIB, TP53, KLF3, HMGA1, MAFB, HIC2, TBX20, LHX2, KLF12, EZH2, ZEB1, TBX1, DUXA, RORA, PBX2, POU4F2, HOXC9, BBX, CUX1, ZNF35, GATA3, ARID5B, STAT6, NKX2-1, POU3F2, PTF1A, IRX5, GATA5, FOSB, ATF4, TAF1, NR1H4, ZNF410, JUND, FOXN1, HSF1, MYF6, EBF3, RREB1, NR1I3, NKX2-2, CREB1, CREB3L2, ISL1, XBP1, ZBTB6, NR2C1, GMEB1, UBP1, RHOXF1, ALX3, EP300, DPRX, PITX2, SP3, NANOG, OTX1, FOXO4, HOXA5, SOX21, E2F3, ARID5A, OLIG1, ARID3A, HIC1, HOXB3, CDX2, LHX3, PRDM4, HOMEZ, ZBTB16, FOXL1, GATA6, SOX14, ETV3, ESR1, POU6F2, TCF7L1, CUX2, MSX2, KLF6, PPARG, NKX6-3, PLAG1, SOX17, SOX7, NR2E3, EVX2, FUBP1, SPI1, HMX1, SMAD1, IRF3, MYOD1, ISX, ZNF143, MECOM, MYB, INSM1, ZNF691, ZBED1, GLIS2, E4F1, SMAD3, STAT5B, CEBPB, STAT4, HOXC13, NKX2-4, NR1I2, RBPJ, PBX3, SREBF2, GLIS3, NR5A2, TFCP2, PITX1, NKX2-5, LHX6, MEF2B, KLF7, ISL2, IRF9, THRB, NFAT5, TFDP1, SPIC, ZNF652, BHLHE40, SHOX, KLF8, TFCP2L1, PGR, ZBTB49, GMEB2, GCM1, NFATC4, NR3C1, SOX6, TCF7, FOXJ2, HAND1, MAFK, IRX3, BPTF, NR6A1, TBX3, DBP, ZBTB12, NFE2L1, TBP, MEIS1, NKX3-2, ZBTB14, E2F4, ZNF350, VSX1, MESP1, ZKSCAN3, PKNOX2, SOX8, ZSCAN4, RARA, E2F8, AIRE, GFI1B, EOMES, HOXA9, SOX4, ZNF232, FIGLA, CPEB1, MEF2C, PAX6, IKZF2, REL, DDIT3, SOX1, ETS1, SIX6, STAT5A, BCL6B, PRDM14, EMX2, CDC5L, KLF13, NR2E1, SMAD4, ATF5, RXRG, EBF1, WRNIP1, REST, TLX2, LHX8, PPARD, NFIL3, BATF, SOX5, TAL1, MSX1, SOX18, BARHL2, NRF1, NR4A2, ZFHX3, NR2F1, ZNF274, NKX2-6, HES1, HESX1, TP73, NFATC1, OVOL1, DMBX1, TBX4, NKX2-3, NR0B1, DMC1, PAX5, JUN, TP63, PROX1, MBD2, RFX5, SOX30, KLF15, PLAGL1, NR4A3, HOXD1, ETV2, HOXD4

Column: ADVS-9-2203368-s001.xlsx-Sheet1-Gene
Caption: glucose levels resulted in significant transcriptomic differences in the liver compartment (Figure 6A; Table **S4**)  Supplemental Table 4  Click here for additional data file
Genes (405): CTNNB1, SPSB1, GPR37, NACA, GSTA5, THTPA, CBR1, SERPINE1, S100A10, N4BP2, GNPTAB, NPIPB11, UBA52, IFT27, TSLIG3C, ANKRD9, MAGIX, ZNF138, SLC25A15, UTP14A, TGFB3, SEMA4B, TRIM27, UBL3, CPT1A, SOCS1, UBXN4, MFSD8, GRIPAP1, NKAP, INIP, GAREM1, KDM4B, ERRFI1, TGFBR3, UBXN11, PCIF1, COQ9, DOCK5, NR2F6, CEP120, TNS1, DUS3L, PLPP3, ZFAND4, INPP5A, RSL1D1, TRMT1L, ZNF302, DHODH, CDK2AP2, MCRS1, NAPG, BLOC1S3, ETS2, GDF15, FAM177B, SLC7A2, DNAJA4, FAM13A, STXBP3, MARVELD2, ZNF627, NR4A1, PLK2, IMP4, SLC61A1, GBP2, KLHDC7A, GPR157, STON2, FRMD4B, GPN2, PDP1, CPS1, RAB38, LAMTOR1, SEZ6L2, PRAF2, HMGB3, RIDA, TRIB1, FAAH, SLC43A1, DENND2C, ZNF613, CCDC82, CSNK1D, PHACTR4, GUF1, PTGFRN, COX18, GK, GLCE, NAV2, UGT1A3, CITED4, MCAT, SCAF8, MGMT, UGT1A5, UROS, MIOS, NBL1, TIPARP, AARSD1, VSNL1, MT-ND3, CD4, LRRC3, ZNF395, KCTD21, GLDC, SDHC, EDEM2, TC2N, DENND2B, SERPINE2, DDX52, POFUT4, ACKR3, PHF2, FUNDC2, TRPM8, EXOSC2, TOB1, L2HGDH, MAFK, KLHL12, LRRC2, DLG1, MBIP, NFX1, JOSD1, KANK1, ZNF180, MOCOS, MCL1, GOLGA7, LARS2, RETREG2, ZNF324, JKAMP, GCHFR, CD2AP, NPIPA2, NR3C1, HAVCR2, ABCD3, NAAA, FARP1, NCOA4, EIF3E, SMIM13, DLAT, POLR1G, GPR180, F13B, ANKRD40, LNPK, MLLT6, MEF2A, CHAC1, DNAJB4, FAM228B, GCH1, RRAGC, MKNK2, TECR, RAB37, TRANK1, ANKRD39, HYAL2, MTTP, DENND5B, TRIM74, UBXN10, GPT2, LPCAT3, CMTR2, ITPKC, DYRK2, CUTA, PIGM, RGL1, SMIM10L1, LINS1, SLC7A5, ARHGEF28, SPCS1, RAD52, RAB11FIP3, SNAPC1, ZNF385A, COQ2, RABGGTB, RAD23A, DAZAP2, TNRC6C, PPP1R15A, TIAL1, UIMC1, NT5C2, GSDMB, EFCAB12, TMEM245, GPN1, UBE2G1, MOGAT3, TTC31, PPM1K, DUS1L, TIMM23B, HERC3, HSD11B1, DUSP10, EYA3, TMEM45A, AFF3, KAT6B, CTNNBL1, RASD1, TRPM7, ADPGK, CAB39, GPATCH3, ZNF337, IVNS1ABP, ZNF700, TRIM52, RAD50, PTTG1IP, MXRA7, HAUS6, DMD, SMCHD1, TRMT2A, TSEN2, SEPTIN2, LDAH, HINT3, ZNF837, MAMDC4, EHD4, TARDBP, OSGIN1, ZNF618, N4BP1, DRG2, MRPL44, PRDM2, CDK9, S100A6, NMRAL1, NUFIP1, MED8, TENT4B, SREK1, TOMM20, PLEKHH3, TM7SF3, DNM1L, SLC12A7, BLCAP, EXOG, TPM1, EXOSC6, PPARGC1A, COL4A1, PLCD1, C1orf21, CYP3A4, KHDRBS1, IL36R, PCGF6, AAR2, ZZZ3, LIPA, C1QL1, CYGB, KREMEN1, SLC39A10, SNX2, DPH2, NUMA1, GTF2B, CHD9, INPP5F, IKBKB, AREL1, NFE2L2, PTGES3L-AARSD1, NDUFA9, SAAL1, MARK4, PLEKHM1, KDM4A, MRPS10, CTSD, SOX6, ZNF567, ZMYM2, COA8, EPRS1, MID1IP1, CAMK2B, BNIP3L, SNRPA1, FBXL20, ADAM8, LSM1, SOWAHC, BTG1, ART4, SMOC1, SDCCAG8, TMEM128, IER3IP1, STXBP2, C6orf136, RLF, AJUBA, P4HA1, BTBD6, ALKBH7, GALNT2, PPP1R7, CNDP1, NPEPPS, ZFAND2B, GABARAPL1, TRPT1, COPS9, MRGBP, ZBTB5, DUSP4, BCAR1, CEP164, HMGXB4, XPO4, SH3GL1, ARL14, TMBIM4, MYO1E, CAMTA2, SOCS6, KDELR3, MPND, ATOX1, OAS2, POLR2M, HK2, RASSF7, VSIG10L, SLC35D1, PPIL1, DHRS2, GID8, APPBP2, MTUS1, ZNF823, ST3GAL4, AKAP7, ZNF605, PROSER3, FST, RBM23, BDKRB2, AUTS2, SIK1, MAEA, CCDC85C, PNRC1, METAP2, MRAS, P4HTM, PTPRJ, LMBRD1, TRMT1, PI4K2A, DNPH1, SLC36A1, RMND5B, PER2, NRP2, BCAT1, NFIL3, SLC25A45, CENPS, ZNRF2, SPATA33, RNF19A, ISYNA1, MAT2A, IFRD1, ARL2, SIRPA, CSF1, ITGB4, IL1R1, FAM221A, UGT2B17, PHF12, ATF7IP, RDH11

Column: ADVS-9-2203368-s003.xlsx-Sheet1-Gene
Caption: levels resulted in significant transcriptomic differences with 840 differentially expressed genes (Figure 4E; Table **S2**)  Supplemental Table 2  Click here for additional data file
Genes (817): UNC80, TUBB2B, SPRYD7, NRXN1, OTULINL, AEN, NAP1L3, SIK1, CYREN, CANT1, SLC25A22, TRIB1, PCMTD1, SLC25A1, ESYT1, WARS1, NOL9, TMEM125, ZFP64, FAM20A, LRP10, BOLA2-SMG1P6, PCGF6, CDK16, KIAA1217, TUBB3, BTBD9, CHD3, TRABD, SAMD11, RFLNB, PRDX6, PML, BCAR1, DDT, SF1, USP53, STK38, MRPS28, SLC45A4, KDELR2, ZNF529, TUBE1, NADK2, FAM117B, MKNK2, LIMCH1, ZNF76, THRB, TSPAN15, ATP5IF1, MTERF2, LYPLA2, SREBF2, CHIC2, EIF4G1, LTA4H, CPSF4, SLC25A6, ARX, CCL15, GAN, HDAC7, CDC73, TGFB1, TAX1BP1, LSR, NHERF2, WDR17, CHPF, FAM120AOS, EIF4B, C22orf39, LANCL1, OS9, PCSK5, NUP93, ERLIN2, ENOPH1, TMEM116, RAI14, BCAP31, ATP6V1C1, LYSMD2, ACP2, CEP44, ZNF746, PABPC4, RPS11, ZNF793, DHCR7, PTOV1, SORBS3, MTMR4, ATP6V1E1, CDK19, ABHD10, ATP1A1, MYORG, ALKBH1, LPIN1, PCIF1, ZNF577, ISCU, C2CD4B, SFXN1, NOP10, TP53INP2, PRDX2, RPL6, PFDN5, RAP2C, DNAJC5, HDGFL2, HSPA14, HES1, ZNF703, PFN1, LRSAM1, HINT1, POT1, HNRNPAB, ERGIC1, CEP104, PSD3, SPTSSB, CALR, ZBTB7B, ATXN3, CYP51A1, ADRB2, UCHL5, ZSWIM5, ANKS1A, VMAC, CDON, CELA3B, RHOBTB1, LGALS8, DDIT3, TSR2, CHPF2, RMI1, SIDT2, UBA3, ODF2L, PABPC1, HSBP1, RAC1, WDR81, MICALL2, TSPAN2, SLC25A45, LRRC8A, ZNF589, ZDHHC9, LYRM7, ZDHHC18, C1orf174, USP33, TCAIM, MRPS34, GSPT2, RNF166, ATP6V0A2, SEL1L3, TMCC2, PLPBP, ANKRD12, SPINDOC, DAXX, KRIT1, KRABD4, EIF3D, CDKN1A, UNC5D, MAOB, ZNF570, TMUB1, SCARF1, COPS9, ZNF132, SKP1, NDUFAF7, KBTBD6, MCEE, PAF1, KDM5C, CEP290, TMEM158, C6, CCNH, SLC36A1, SLC38A4, RBM14, PTPA, HGSNAT, STAU1, SPC25, MAMLD1, GIT2, GLRA1, CREBRF, FURIN, NSD3, PIGR, CERS6, LDHB, SCD, TRPM4, DMBT1, SPOPL, POLR1D, SARNP, PYGB, HSP90B1, DNAJB12, MRC1, GPC1, HMCES, BTBD3, GTF2I, TUBGCP2, YIPF4, MAP3K7CL, CEP162, GRN, BCLAF3, GPHRB, AGT, PEX5, PPM1K, MBP, NEFM, SACM1L, RCBTB1, LIMK1, AP2A2, TXNDC9, CYS1, TMEM198, GPI, TMEM97, RDX, DLGAP3, CREB3L1, IGBP1, MYO3A, YTHDF2, RGS2, BET1L, ARF3, GARS1, GPAA1, GLUL, ANKS3, SLC25A35, TECR, SNUPN, MBIP, THAP10, EHD1, TOB1, TMPRSS6, PCDHGC3, NDUFB1, SH3BGRL3, ILDR2, ABCB10, ARF4, NDUFB5, ENTREP2, TTC7A, RNF7, PTS, L2HGDH, DNAJC8, ERCC8, DYNLL2, ZHX3, ERAP1, RHOA, NACAD, TMC4, ZNF276, TMBIM1, CZIB, PITPNM3, AHI1, TCEAL3, SPIRE1, ZNF91, PARP1, IFI27L1, LHFPL6, MLF2, EIF4H, ACTR10, TENT2, PTK2, ATAT1, SNAPC4, COBL, CCDC186, LNPK, COG6, GAPDH, NDRG2, TM2D3, KBTBD3, SCN8A, MRPL40, PIR, UBXN1, ARF1, PDX1, NLGN2, ERBB2, VGF, ATG16L2, HPCAL1, MROH1, ZNF292, SPAG6, ENAH, CERS2, TP53BP1, DDAH1, SRSF2, TSPYL1, PPP1R10, EIF1, COASY, CTNNA1, TERF1, PTRH2, AKT2, NSMCE4A, IRAK1BP1, RGL1, BEX5, DPP9, NET1, NUCLEOLIN, SLC25A46, LRRC27, MXI1, ABCC1, NDUFA10, PDIA3, DENND2B, MBOAT2, CPM, FRZB, EZR, MRPL3, MARCKSL1, PRKD2, SLC45A1, MBD5, NUDCD3, FAM135B, ALDH7A1, SREBF1, TMEM229B, RICTOR, ATP6AP1, PIP4P1, F8A3, GJD2, NABP2, SLC25A15, AASDH, VDR, PIGT, SLC35B2, CTDSPL2, KCNMA1, NUDCD2, ZNF16, NCK1, CHIC1, VBP1, RAD23B, GTF3C3, FAM228B, TRPC1, VASH1, E2F3, PNPT1, ANPEP, CHMP2A, TBC1D4, ANAPC16, SUPT6H, ACO1, ABCD4, SERINC1, MAP3K3, PPP1R3E, ZZZ3, SRP68, RIMKLB, TFPT, CEP126, ARHGDIA, INPP4B, C2CD4A, VPS52, FBXO45, IFFO2, CLPX, PCDHGA7, LDOC1, MOSPD2, ZNF414, CDV3, H2BC5, EIF4EBP2, DBNDD1, PRSS2, SENP8, C6orf132, ZNF277, ITGB3BP, ZNF544, LHPP, SPAG9, MTCL1, PNMA8C, FA2H, N4BP2, SNX33, PHF3, SEC61A1, HCFC2, PPP2R1A, TPCN1, ZNF230, DBT, KITLG, TMEM200A, KLHDC8A, PRSS8, CYP1A1, TXNDC11, CAPNS1, ASB3, MAP2K3, CGREF1, TBL1X, BOD1L1, SKIC3, ZNF320, RUFY3, NSDHL, CD74, STK40, WBP11, GRINA, ZNF514, SCYL3, TRIM56, RXYLT1, F8A2, EPB41L2, BOD1, MYD88, USP40, GMFB, TMBIM6, HNRNPD, SLC1A4, FAM229B, TRMT9B, ITGB8, EFL1, FSBP, BRI3BP, UNC50, TMEM161A, EMC10, ZNF420, CEACAM7, TMEM163, PPP4C, TRIM2, MGRN1, CPA3, PRADC1, UBXN10, NR4A1, MIGA1, HDAC9, PRKACA, URB2, CUX1, PRDM5, PTGS2, CDC42EP5, PCDHB8, SCAMP4, TJP3, JAKMIP1, MUC13, KLHL24, KRR1, PERP, SLC2A12, RNF26, BLNK, GOPC, ADK, CDK5R2, VAV2, BICRA, TCTN3, ETF1, NYNRIN, RIN2, NAA38, SIKE1, ARMC7, CLP1, ANKRD16, YTHDF1, NR0B1, EDARADD, APEX2, P3H3, HS2ST1, PSMD10, CTNND1, ZIK1, EIF3H, CES2, CIPC, FAM221A, ZNF558, PTPN3, SLC35F3, ATRN, TRIQK, NPTXR, CCNB1, E2F5, AK6, EPPK1, ZNF224, ARMCX1, MEIS3, RNF10, POLE3, ZFAND1, CEACAM5, ATP1B1, HSPB1, COG2, CHP1, PHLDB2, GNG7, NDUFS3, WASHC3, SAAL1, FMOD, RPS18, PIP4K2C, TIAM1, SCFD1, ACLY, RPL21, METRN, SEMA4G, RAB3D, HAUS1, RPS3, TMCO6, MASTL, DYNC1I2, SPON1, ATF2, ZFP28, MTIF3, ARSA, CTSD, CHCHD3, MANEA, TACSTD2, RAB39A, PRMT6, PTGFRN, FTSJ1, PTEN, PIGN, ZNF708, CCDC106, USP1, CAVIN3, EIPR1, PRR13, COX17, TMX3, MMP15, GIPC1, RPF2, ZNF22, ZNF236, PNISR, PPP1R11, DUS1L, AXIN2, MLX, G6PC3, SIX2, CD81, DPY19L4, KPNA2, ELMO2, UHMK1, SCAMP3, KDELR1, EPHA1, RHBDD2, ZFAND4, NCSTN, LTBR, ZC3H11A, NTAN1, HS1BP3, STIP1, RUNX1T1, DYNC2I2, ACTN4, UBXN11, VDAC1, SPATS2L, TRA2B, ZNF557, HECTD1, PXDC1, MYRF, AGTR1, SLC35F5, ZNF410, ZNF844, MARCKS, CAPN7, SELENON, SEC24C, INAVA, CSGALNACT2, SERF1B, PARVA, SLC35A5, RNF114, FKBP1A, THAP5, HECTD2, C12orf57, ERO1B, RPS21, EIF3E, DAP, SMARCA1, KIAA0930, DTWD1, SLC25A13, ITGA6, MRPL34, CHD2, SUSD1, RPL30, RASGRF2, PAK6, DCP2, TMEM176B, CHD9, YJU2B, CHD4, MYT1, ZC2HC1C, EEIG1, DYNC1LI1, DLC1, AP1B1, DARS1, SLX9, TBC1D10B, UBA1, MAN2B1, FXR1, PRKACB, PKIB, CMIP, CHAF1B, SYN1, HABP4, TWF1, RPL35, ENTPD6, ABL2, RABGGTB, PCNX3, ZNF639, SURF4, CERS1, ATP6V0C, CCT7, PPP1R9B, DNAJC22, YWHAB, TXNDC15, ZNF154, AP2S1, BAIAP2L2, SF3B3, MYO18A, KLHL28, VPS13A, CENPS, SLC25A36, ZNF334, KLHL8, SMIM30, PLCG1, ACVR1C, DHRS7, ADAP2, PFDN1, STX1A, CFL1, PTMS, ASCC1, WHRN, TRIM23, ZNF84, ARHGAP17, ARSB, POLG2, PFDN6, RABAC1, CCDC82, ABHD13, ZNG1B, NINL, ZNF333, TRPM7, WDR55, NUCKS1, NT5C, SHISA5, EXD3, NDUFA6, FLOT1, TYSND1, TRNT1, COMMD6, SERF1A, RARS2, TCEAL9, CNTN1, PRSS23, SLC20A2, MRGBP, NTPCR, NR1D2, XKR8, PYURF, ACTB, ZNF85, SUCO, SIPA1L2, FAF2, RBMX, APTX, TMX4, PPP1CC, BCAS4, CAMK2D, CNNM4, RBM47, ATP6V0E2, CHMP3, ARIH1, B3GALT2, ME2, GTPBP2, EPN1, ECH1, NOSIP, CDHR2, DAB2IP, SNAP47, QSER1, ZDHHC2, NDUFAF6, TAGLN2, SLC16A12, SIRAL1, CYFIP1, FNTA, DCAF7, PIGS, COPA, HSD17B14, ATP8A1, ZNHIT1, SYTL2, IFT38, BRD2, FAM171B, NME5, GOLT1B, ZBED11, TK2, GRK3, EIF5AL1
